Paper: PMC10778733
Gene lists read by software from the paper's tables and supplementary files (Rummagene). Names were converted to human gene symbols, whatever the organism studied; row order is not kept.

Column: ijms-25-00156.nxml--Genes
Caption: unique curated genes. The identified unique genes with their respective phytocompounds are listed in **Table 2**  List of phytocompounds and their targeted unique genes related to CACPPARGSTAT3ADRB2SIRT1NLRPIGFBP3TNFTLR4MMP9NOS2QPCTIKBKBTUBB3MYLKF2NR3C1CCR2HSD11B2ACEGSK3BCAPN1SLC5A1BIRC3MAP3K14NGFRRELASERPINE1HDAC3EIF2AK3PLGTP53SELP
Genes (31): ACE ADRB2 BIRC3 CAPN1 CCR2 EIF2AK3 F2 GSK3B HDAC3 HSD11B2 IGFBP3 IKBKB MAP3K14 MMP9 MYLK NGFR NOS2 NR3C1 PLG PPARG QPCT RELA SELP SERPINE1 SIRT1 SLC5A1 STAT3 TLR4 TNF TP53 TUBB3
